Source: Rummagene, which extracts columns of genes from supplementary tables. Genes are given as human symbols even where the study used another organism, and not in the table's order.

Genes (14): RPS15, RPS16, RPS17, RPS18, RPS19, RPS20, RPS21, RPS23, RPS24, RPS25, RPS26, RPS27, RPS28, RPS29
Column: TPG2-18-e20537-s005.xlsx-Sample_metadata-Unnamed_0; TPG2-18-e20537-s002.xlsx-CLEAR_quant_outp-Sample; TPG2-18-e20537-s002.xlsx-CIRI2_Output-sample; TPG2-18-e20537-s002.xlsx-clustered_and_merged-Sample

Paper: PMC11726430
